Gene lists read by software from the paper's tables and supplementary files (Rummagene). Names were converted to human gene symbols, whatever the organism studied; row order is not kept.

Genes (20): SNX19 ADRB2 CDH2 LRATD1 IRX2 SYTL4 DUSP6 ATP2B1 VSNL1 TPD52L1 SALL1 SOX5 PLD5 NOVA1 MMP16 ASPNAT DCLK2 DNER PLXDC2 PLCL2
Column: BMB-53-266.nxml--Gene_name
Caption: (up- and down-regulated) in ChIP-seq were selected and listed with corresponding RNA expressions in **Table 1**  Differentially expressed candidatesCDH2DCLK2NOVA1PLCL2SOX5SALL1SYTL4DNERNAT8LMMP16DUSP6IRX2ATP2B1VSNL1ADRB2PLXDC2PLD5TPD52L1FAM84ASNX19

Genes (1384): ALOX12 GJB3 TRAPPC8 ACTR1A TOB1 PRSS12 OCEL1 ARHGDIA MEA1 C22orf23 GHR GNA14 RUVBL2 NCAPD3 TIGD2 PTK7 FGF9 ATE1 ZNF682 TBC1D22A TBC1D2 STX17 SNRPF NFIX OGFOD3 MCM8 SNRPD2 ULK2 HBEGF SEMA5A TPD52 SPPL2B NTN4 UCHL3 VIRMA CREG2 PLEC NDUFB8 JMJD6 CRYBG1 ZIC5 SLC4A9 CFAP161 CASKIN2 ADM RAPGEFL1 NRXN2 CDR2L ROBO3 RPUSD4 SAP30L ELAVL2 PHF11 PCDHA2 TFAP2B DUSP2 LMLN HES2 VMA12 TTC8 PCDH10 TUBG1 POLR2I OXTR TAX1BP3 RCOR1 TMEM214 PUS3 RPAP2 MKKS NDUFAF2 SUPT7L ZNF266 ILK CDC42BPG BAZ2B ZNF577 CNN3 PPP1R13L OAS3 ZNF570 JOSD2 GATD1 SPAG16 ZNF121 TEFM ZNF300 CAPZB ORMDL3 PCDHGB7 ZNF717 TBC1D4 ECSIT LRRC61 GNAL KRT222 KLK13 RPS6KB1 VWA3B B3GALNT1 SPHK2 ASPHD2 WDR73 INKA2 ZNF613 AMPD3 FLT3LG DRAM2 GALR3 FLI1 PDE5A SDF4 LRIG2 FBXO41 GOLIM4 TMEM50A C18orf54 F2 PDCD10 S1PR1 CCDC8 IFT74 TNFAIP1 SRGN HPS6 ZSCAN31 PNPO BTBD6 ARID2 PML PAAF1 HS3ST2 SLC38A10 TMX3 HEXB USP18 COMMD2 VAX1 WBP4 DLAT PLEKHH1 ZNF528 MAPK13 MICA HASPIN TSPAN11 BCO1 KCNJ2 USB1 ZNF337 ZNF529 UBA6 PEAK3 TWF2 TGFB1 TGS1 HIRA CCDC34 EHD3 NKX1-2 ACAD8 RTKN GSC2 SARNP CEP44 TCTN1 NLK BTBD2 SDHAF1 KLF13 NFKBIB CRNKL1 SH3RF2 GSTO2 BFSP1 RRAGA ZBTB16 RNF20 KICS2 ECE1 EDN1 COPB2 CRACR2B PIAS3 PCDHA12 PCSK9 IDE KATNAL1 ELAVL1 RASAL2 SLIRP ALKBH6 MAGI3 UBE2O MFSD11 HMBOX1 SLC30A7 NRXN3 ARHGEF37 ARHGEF1 KLHL8 UBE2D3 AGL PRDM15 SDK2 EDARADD RGN ZNF790 PAQR3 CSRP1 MRPL50 PKM SASS6 HEXIM1 ABHD18 DDX23 TUBA4B RFXAP DDX60L NDUFAF5 SCN4B MTOR RBFA PKP3 RASSF10 TNK2 YY1 GEMIN7 ARHGEF5 SLC16A2 PCDHGB6 POLR1C SRRD PLEKHH3 PIM1 ZNF780B IDH1 NFIB CDKL1 STIMATE TRMT5 IDH3A SNAI2 KTN1 ZNF383 MCRS1 MAP2K7 SPINT1 ZNF525 ZNF177 MAP6 SEL1L BAG5 CPTP RUBCN MNMIP1 GJB6 ZNF441 LETM2 PPP1R37 TEAD3 SIDT2 RNF152 ZNF283 EXOSC8 ZNF37A ACOT2 MRPL47 SRF RHOG H2AC14 PCDHGA6 ARSL MTUS2 CLEC2B IFIT1 PCDHA5 SIRPA GRM8 TLR3 KIZ BUD13 PAK3 SERP1 PLEKHG5 RCN2 PCDHA11 IST1 ZNF442 GET1 TRIM35 ZFP1 XRN2 SNX17 PMEPA1 NUTF2 WASHC4 DESI1 PLK3 DNAJC24 ILRUN PLD3 FNIP2 PRICKLE3 CYP39A1 DIP2A POLR2H GARIN5A CRIP2 TMEM51 TNKS2 RECQL5 JPH1 FAM216A FTO GAS2L3 ADA BLID DNAJC7 AOX1 RPS13 TMEM217 EPHB3 NDC80 LZTR1 XAB2 MRPS31 SLC6A18 MTRF1 CWF19L1 BRICD5 DNAJC19 CETN3 FGFBP3 HCAR1 DOCK8 CCNA1 HOOK3 ZNF432 DKK3 DDX6 PIGX SBDS ZNF418 SPMIP8 PROCA1 HAS3 ZNF133 NCLN DDX19A HLA-B ELP4 CPXM1 SKI PSMF1 HELQ ZNF596 TMEM115 ACTR5 CHSY3 TACO1 APAF1 TRMT61B ITPKC ZNF561 SLC15A4 DMWD MPZ IFNLR1 MCCC1 RELCH SORL1 ARHGEF12 RER1 TIMM8B ACTG1 LZIC STARD5 LARGE1 RSPH9 EFCAB5 TSKU SGIP1 FBXO44 THBD TINAGL1 ANKRD18B ZNF302 NDUFB1 ANGPT1 THAP12 YWHAZ ZNF568 CCDC157 NUP93 TOP3A AHSA1 SMAP1 ESR1 PRMT6 EPHX4 SPRY1 SIGMAR1 ZNF785 MDFI AGR2 KIAA0586 CDH11 IER2 SEC61B E2F3 PTPN11 PEX26 NCBP2 MTARC1 PLD5 FXYD5 COA3 CEBPG DDX42 EID2 DIXDC1 LARP6 DDHD1 RPN2 CAV1 SARS2 HADHB CMTM4 TRIM37 TAFA2 CEP83 LIN7C ZNF829 RNPC3 UTP3 PAX9 NARS2 EVC2 ZFP30 TGIF1 RNPEP RCHY1 SMIM15 ZBED5 PLSCR4 UBE2Q2 GTF3C2 AARSD1 RCAN3 ARFIP1 LRP12 IRX2 INTS4 RBP1 LCA5 DUSP4 ABHD1 ZC4H2 KCNJ11 DYNLT2 CHMP1B OFD1 LRRIQ1 PPP4R1 ZFYVE27 PEAK1 ZNF318 USP36 USP2 ALYREF RASSF7 GPRIN3 DNAAF2 GPS1 ZNF740 FOXI2 ZNF320 KCTD1 SYNPO2 NAT9 CYP7B1 RNF141 FBXL8 RSRP1 ELOC AADAT E2F5 TRIP11 UTP18 IRF2BPL CCDC59 MED16 RBBP7 ZKSCAN4 LIN52 RNLS C6orf62 MRPL12 FRA10AC1 ESRP1 USP12 ZNF35 SLC35G1 COL4A2 OSBPL3 ZNF571 PCDHA13 GID4 MARCHF7 MXRA7 SET FAM13A CFL2 ZNF639 FLRT2 RUNDC1 KPNB1 FRAS1 TUBB2A PTGS2 SMARCAD1 STAT2 PSMA5 LRRC47 ATXN1 USP49 VPS29 DLEC1 SOX30 BRAP CEP104 ING2 ACACA CEP170B RIMOC1 CHADL ZNF681 DNAJC27 CCNY SCLT1 SETBP1 IFTAP MIMS1 ZNF76 BCCIP EHHADH HDAC9 MRPL48 RNF121 ACAA2 RTP4 CISD2 TRAPPC4 DMAC2 ZNF214 ADGRF3 ZNF565 EFHC1 IFI27L2 IKZF5 SLC7A6OS HERC6 SNX5 UBL5 RANGAP1 ZNF25 XXYLT1 OVOL1 RPS19BP1 SLC12A4 ERG28 SMIM19 NDUFA11 ZNF532 TVP23C-CDRT4 HNMT C12orf42 TIMM29 TAPBPL PHRF1 NUDCD1 PHLPP1 FKBP11 SCARA3 SUPT5H HEY1 TCF4 KLHL31 CNNM2 ADAM9 PRKCZ ACSS1 TIMM21 DTNA PRORP FOS ZNF891 WDFY3 AREL1 PXT1 MSANTD2 QTMAN PSMB1 CTBP2 DICER1 EIF4ENIF1 DIPK2A SMARCD2 WDR89 STAT6 NEDD1 BECN1 MVK SVEP1 PSMC3IP ERF MINPP1 INPPL1 BTBD3 ZNF695 TAF4B RWDD4 TTC14 TUSC1 ARL3 ZNF562 KRT81 ACVR1 CHST15 KAT7 SLC39A9 U2SURP PHF19 EFTUD2 GRB2 CCND1 C6orf120 EIF2B2 LMX1B HSP90AA1 LRRC1 PCED1B POMK RBM15 NEFL ATG14 SEC31A EML5 C19orf12 PPME1 POLR1D IGHMBP2 MINDY1 P2RX5 ZNF223 CENATAC MPST MED9 RSPRY1 MAD2L1 ELOF1 IKZF2 EXTL3 LLPH SPHK1 KCNE4 SOCS2 NOG MAPK11 ISL1 CCNL2 MRTO4 LRRC75B AGA BRF2 TNFRSF10A ARHGAP40 BMP4 MAPKAPK5 RPL9 SHCBP1L ZNF225 TSTD2 SKA3 ANOS1 KRT5 SOX6 CCDC121 C18orf32 NIPSNAP3A MAN2C1 FSIP2 PDE8A TRIM34 SPAST SENP2 MFAP3 ZNF480 NUFIP1 ATRAID PNPLA6 IGSF3 SPATA18 WIPF3 ZNF484 FEZF2 DCLRE1B ZNF585A RMDN2 KCTD10 ZNF285 NEK11 S1PR5 SLC33A1 DOCK6 ACTA2 RIMS2 ZNF555 HCLS1 LRRC51 TRIM14 GXYLT1 FAIM ZSWIM7 PCNT TMEM91 NETO2 WDR3 HPS4 LSS PLCD3 NCOR1 PUS7L EIF2B5 IRX5 ATG2B LRRK2 RASA1 TPT1 FEM1A CHKB FBXW4 POLRMT ZNF791 HMGB1 SMC2 HECTD2 PPP3CA ASAP3 CDK11B UEVLD GARIN6 RRM2B SNCA MRTFA SPIRE1 VSNL1 PI4KA PCDH9 PTBP2 VRK3 ATF5 NDUFAF8 ZBED2 ALKBH5 SRGAP1 YBEY P2RY13 TSHZ1 COG8 RBM46 DDX5 BAG4 GRB7 SULF1 PSMD2 ZNF230 ZNF841 NMT1 TERF2IP ATP5MC1 PRTFDC1 GGA3 IRGQ RBM24 ZNF761 COPG1 UBE2G2 SYNPO2L TTC22 PSMC1 NUDT10 PGAM5 ACOT7 ADAMTS1 EXOSC6 ILF3 SP2 ECM2 GTF2A1 PSENEN KIAA2013 PIK3C2A SNW1 LOX PLA2G15 PSMD13 ZNF268 NKAPD1 PCDHGC3 SLITRK5 CARD10 AUNIP SREK1IP1 PLSCR2 GNAI3 RPRD1B CASP3 SAP18 KMT2B EDRF1 TCF3 DNAH3 ZNF415 RB1 PPP4R3A ZFP36L1 TSG101 SLC30A6 FBXO22 KCTD9 ZNF260 ARHGEF7 STARD13 GMFB SLC35E4 PTRH2 USP15 ABHD13 TMED8 VANGL1 SPAG1 PDCD11 ZNF620 KAT2A AP5M1 AMZ2 TPRG1L CCDC57 TBC1D2B WDR20 PIH1D1 MAFB CD24 HPSE SLC2A13 SAMD4A SHISA9 TMEM184B SLC37A4 WTIP TMED1 MRPL20 CORO1B MCMDC2 R3HCC1 TMEM63B ZBTB1 FOXC1 ZNF334 C19orf25 ARFIP2 ZSCAN26 ZNF345 PCDHGA7 CYB561D2 DYNLT2B ZNF850 ZNF267 DNAJB11 FBXW7 ZKSCAN8 ZFYVE21 PPM1J ATAD1 FAM86B1 AKAP11 LMO7 SASH1 PPAN LIG4 PANK1 LANCL1 ZNF181 PGAP2 FOXO1 S100A13 JKAMP PIGT SIRT6 PEX12 UTS2B ZNF728 RIPOR1 TRAM1L1 QTRT1 TP53INP1 PDLIM2 DDOST ZPBP2 EPM2AIP1 YTHDF3 KHDC1 PITPNB RCAN1 FANK1 ARID1A PUSL1 SNAPC2 CPEB3 MDH1B PIBF1 MBLAC2 DDX60 DNTTIP1 BCAS2 ARFGEF1 POSTN BMPR1B PARP4 SLC35A3 GALNT4 R3HDM1 CIPC ARTN RPL5 RANBP3L MAMSTR CHFR PCDHGB4 ZNF354C DEPDC5 SHC4 CIBAR1 SLC35B1 ALG8 SCARF2 SLC2A11 PAMR1 SELENOO SPCS2 KRT6A ZC3H13 MDGA1 PPHLN1 VPS13B HOXA9 PTDSS2 SLC13A3 FKRP PCDHB14 RCC2 RHEBL1 ZNF830 EBAG9 CHST6 HEATR3 CLDN4 RAB5B LPAR6 PEX5L GLUD1 SNX33 IRS1 PLEKHG6 CDADC1 DCAF5 ZNF641 RNF208 FOXP1 ZNF546 BCAS3 OBI1 LMTK3 NPLOC4 ZNF160 GPR157 POMP UBR4 ANKS1A CTNNBIP1 FDXR L2HGDH GRAMD1C CFAP299 MCRIP1 SMTN DDX24 PROB1 KBTBD3 LRRC49 DYNC1LI2 KMO MED25 LPAR1 SPCS1 PSMC4 SEH1L FYTTD1 QNG1 RTN4RL2 RANBP1 BYSL NUP50 INAFM1 COG1 SOX7 STT3A CDC42EP5 TWNK CHMP7 CELSR2 DGKH HCFC2 NDP GPRIN1 TGFB3 CTDSPL VCPIP1 CDC42BPB MECOM RBIS SMAD7 AURKAIP1 TTF2 GNA13 ANKRD37 HOXC6 DGKE NYAP1 ZXDC SAMD4B ALG9 HNRNPUL1 ACOT8 FGF5 RPS6KA6 ZFP69B ARL4D ZFP36 PSMC5 GFOD1 RNFT1 CDK6 ESYT1 CYRIA RNH1 ABTB3 METTL2A PGM2L1 KLRG2 AP2S1 CDHR1 AFF1 ADARB1 SOWAHB ZNF610 HHIP PRPS1 CHMP4C ZBTB20 CHST4 USP35 EML2 DUSP6 DDX54 ZNF180 ZNF30 POFUT2 NOSIP SLC1A5 AZIN1 SERPINB1 CACNB3 IMP3 SAFB ANKRD40 DUOX1 ARL1 RIC8A CC2D2B SEC23B TRIOBP CRLS1 MRPL10 BCAT1 ZNF614 ACY3 TXNL4B RAB34 TMCO4 RIC8B UNC5D ZNF708 ZNF226 SDF2 COPZ2 POLL MAP2K5 CCDC122 PGAM1 BLOC1S2 ERP44 PEX10 BCR MTHFR EXOSC1 RPS6KA5 MAF RNF128 MBD5 POU4F2 ZNF426 ZNF765 EPC1 SAMM50 TMEM147 ZNF526 PLAC8 NOX4 TMTC3 HOXC8 C11orf71 EGR3 TSLIG3C COL8A1 BBS9 SSR3 EIF5 ZNF597 HSP90B1 ACVR2A ZNF567 GJD4 STIM1 TRHDE TRIM33 TRIQK HOXC9 YLPM1 PDF COQ9 UFM1 HLA-A COX18 TENT4B POTEF NOL11 NPM2 HMGN1 LRRC37B PET117 ANKRD17 SOCS4 RRP1B GAS6 THBS1 ZNF451 FMN1 DHCR7 STBD1 TERF2 RAB23 ZNF527 BTBD7 TMEM167A CARD16 CCDC43 CFAP97 TTC3 COPS4 NLN OVOL2 ETHE1 COL4A5 C19orf18 ACP7 PAN2 WRNIP1 ATAD2B TUBA1B GK5 ANO1 CYBC1 SAMD13 CGREF1 JOSD1 KCND3 IFIT2 STK4 CCDC97 ABCG2 FLAD1 SRPRA SORBS2 RANBP10 ICMT PYURF ISL2 CCDC137 RWDD3 NUP37 TSPAN4 CIMAP3 SERPINB6 CDK12 VEZT ZNF573 CITED4 PRKCH CNOT6L SLC15A3 PBRM1 POLDIP3 FAM161B HTR7 TBX3 EPB41L2 ACSF2 BATF2 ZNF594 DENND6B TNFRSF11A KCTD2 MTNAP1 KIF16B HLA-C DFFA UBIAD1 CPNE3 IL1RAPL2 SCYL2 ZNF615 CNOT8 CCDC159 SETD3 ZNF607 PAPOLA ZNF222 ZFP28 VEGFA GRIA3 ZNF652 FAT4 UBB CRELD2 NEK9 SMARCD1 MCCC2 ARL16 COPS5 RAD51AP2 PRR15 PLS1 ABT1 DNAJA4 RAB20 FANCM RASSF5 ATP5PB PRR19 DYNLL2 CPD MKS1 PGS1 TRIM25 DEK TIMP1 EEF1B2 TPMT PPP2R2A ENTPD5 PCDHB3 ZNF823 HSPA4L OSBP2 ESR2 INPP5F RBM42 ALG3 SF3B3 CD164L2 MIEF2 LDHA TMED5 ZFX DLL1 ENPP6 PPP1R3C FBXO45 FOXL2 TP53I3 CENPQ KCNJ5 H3-3B ZNF701 FAM156B F5 EIF4G2 ZBTB7A USP43 SRSF3 MANBA ZNF485 POLR2J DUSP5 ODAD3 PCSK7 PLK2 SHMT2 ZNF564 TUBGCP6 HMMR BORA PDE4D ALOX15B CFDP1 IFT122 SLC35E2B CNP CALM3 HPS5 POP4 VWA8 IKBKB SMIM24 AMPD2 SPTSSB ZNF600 CES2 SLX9 EPSTI1 TRAPPC13 ARG2 ZNF90 MGAT2 DDX51 MYO9A NTF4 JPT1 MTA1 POLH PRPF40A ZNF440 CDK2 ZNF93 SLC6A2 FAM13C COQ2 POLR3F LXN PSME3 KLC4 ESRP2 ZNF737 HEATR6 FBXO34 RPL6 LRATD1 BCKDHA SERPING1 OGFOD1 FUZ SKOR2 ARHGEF26 CHTF8 MYL12B NUDT16 PPP1R14A TVP23B PABPC4L GUCY1A1 ST20-MTHFS
Column: BMB-53-266_Supple2.xls-HMEC_H3K4me3_upreg_2_fold-Nearest_Ensembl

Genes (1387): FAM86B1 ALG9 CPNE3 SPCS1 FSIP2 TSG101 ZNF529 SLC13A3 CRLS1 IFIT1 TPMT WASHC4 SERPINB6 DUSP2 MYO9A LRRC47 ACOT8 CREG2 JOSD1 BORA ZXDC QTMAN DYNLL2 SLC35A3 ZBTB7A RANBP10 ABHD13 PSMC3IP ESRP1 FBXO22 LARP6 ZIC5 SORL1 CHMP7 NUDT16 STIMATE STARD5 OGFOD1 RAPGEFL1 SMARCAD1 BRAP DDX51 DDX60 ZNF532 SLC2A13 OVOL1 C18orf54 ACAD8 SRSF3 RIMS2 NUP37 AP2S1 GK5 HSPA4L HCFC2 BAG4 GALR3 TRIM35 RPAP2 TMEM50A ZSCAN31 FBXO34 JPT1 BLOC1S2 ZFP36L1 COPB2 PLA2G2C NMT1 PSMC1 CLEC2B ACTG1 ZNF564 TRIM14 RPS13 ARG2 INKA2 UFM1 PLD3 PYURF EVC2 SIGMAR1 CDADC1 YBEY DUSP5 FDXR VWA8 GATD1 TAX1BP3 NDP CNOT6L OCEL1 ZNF35 INPPL1 DESI1 HSP90AA1 FOXL2 TNKS2 ZNF418 ZNF708 PPP1R13L MCRS1 TUSC1 CCDC121 SRPRA UBB P2RY13 ZFP28 NFIB MTHFR PPP1R3C ZNF442 ESRP2 MTNAP1 GFOD1 ACACA ARHGEF37 WBP4 PPAN SIRT6 GLUD1 SEMA5A BAG5 SHC4 YY1 USP2 BTBD6 COX18 DNAH3 GNAL CNNM2 ELP4 CEP83 BCKDHA SCO2 CPEB3 DLAT ILK SLC6A18 NUTF2 HMGB1 ZNF300 CCDC97 SEH1L MFAP3 PPP4R3A RANBP1 ZFP1 POLRMT ALOX12 PLEKHG5 SLIRP FAM156B TLR3 SERPINB1 TOB1 KRT6A PLCD3 ARHGEF5 HEY1 FLT3LG DOCK8 ARSL ZFYVE21 PCSK9 DUSP4 C18orf32 EXOSC1 ZKSCAN8 RCHY1 XXYLT1 ZNF765 EXTL3 ESYT1 HLA-B LCA5 SMIM24 FMN1 MKS1 MEA1 ZNF709 EPM2AIP1 RNF121 ZNF596 RPN2 THBD OAS3 ZNF577 PIH1D1 GARIN5A BTBD2 MRTO4 LMX1B PARP4 EIF4ENIF1 BRF2 AREL1 STT3A CDC42BPG NFKBIB TRMT61B CENATAC GET1 DMAC2 ZNF160 GGA3 PLK3 AKAP11 SMTN ANO1 ABTB3 LZTR1 CRELD2 SEC31A PAQR3 FTO ARHGEF7 TRIM37 BTBD7 ST20-MTHFS ZNF567 CCDC159 ZNF761 PDE5A MVK ZNF320 POLR3F TUBA1B CACNB3 PAX9 CCDC7 SCN4B FBXW4 POFUT2 SRF ARHGEF1 NLN CYRIA IER2 SAP30L BCO1 AMPD2 NYAP1 TGFB1 CCDC39 OSBP2 SLC2A11 PHLPP1 ULK2 CPTP KCNJ5 ACVR1 PRPS1 FGFBP3 S1PR5 PRR15 DMWD SMIM15 EML5 SOWAHB C11orf71 IFTAP ZNF597 LPAR6 TRHDE IRGQ PNPO MPZ RB1 CYBC1 RER1 IRX5 S1PR1 LRIG2 IKZF2 PSMC5 ZNF223 SLC7A6OS WDR20 ERP44 SBDS GAS6 ELOF1 RCN2 TWF2 FEZF2 SCARF2 KAT7 CHMP4C ODAD3 ADARB1 EDARADD ICMT PLSCR4 CFAP161 ISL1 ADA C19orf25 DICER1 YWHAZ ARTN TTC22 FNIP2 ZNF562 RPS6KA5 PPME1 GNAI3 MRPL20 CCDC34 ITPKC GRB2 GRM8 DDOST PDCD11 AGA HEXB TTF2 JOSD2 COQ9 GCNT4 OFD1 POMK ZSWIM7 CCDC157 MBD5 SPHK2 SDF2 PDE4D CEP104 LETM2 P2RX5 VIRMA LRRC49 TIMP1 ZNF415 RNF128 H2AC14 ZNF600 RCC2 ZFX COG8 RSPRY1 KIZ DNAJC24 ZNF334 ZNF37A USP18 TMEM51 RASSF10 TMEM115 MFSD11 MAP2K5 DHCR7 SKA3 TFAP2B ALKBH6 POLR2J NUDCD1 PSMD13 BAZ2B TBX3 EHD3 LRRC75B LZIC MRPL47 TRAPPC4 UTS2B SEC61B CCNL2 PTK7 KRT222 LXN NDUFAF5 CHTF8 SKI EFTUD2 KBTBD3 ESR1 ZNF268 JMJD6 SLC15A4 NCOR1 RAB34 MED16 NEDD1 CGREF1 BCAS2 KIF16B NEK9 SDHAF1 ZNF225 TIMM21 TMED1 PIGT ZNF30 SSR3 HTR7 PROB1 LRP12 BRICD5 MTOR NPM2 PPP4R1 AZIN1 SPPL2B FAM216A OBI1 CCNY PML HCLS1 TIMM29 IRX2 CLDN4 ETHE1 ANKRD37 ZNF785 ZNF90 SYNPO2L TP53I3 MAMSTR ADAM9 RNF20 PGAM5 SKOR2 SPTSSB NDUFAF8 PDCD10 UBL5 CCNA1 DEPDC5 PPHLN1 DDX6 EFCAB5 ATE1 ZNF480 DDX19A DGKE ZNF121 PIK3C2A RPL6 GPRIN1 RFXAP AMZ2 FBXO41 PCDH10 ALG3 MSANTD2 RPS6KA6 SPRY1 FLI1 SARNP TRIP11 ZFP36 JKAMP HMMR WIPF3 RIMOC1 MDFI RELCH COPG1 TSPAN11 SLC33A1 SORBS2 UTP3 HERC6 BCR SMARCD2 ERF AGR2 CDR2L FAM13C MAP6 MRPL12 RAB20 HES2 KLHL31 TRAPPC13 FANK1 LMTK3 PHF11 VRK3 SLC15A3 ELAVL1 PCDHGB6 ING2 HPS6 SP2 ISL2 ZNF222 TVP23B PIAS3 KATNAL1 CAV1 PEAK3 RAB23 EBAG9 EDRF1 SOX30 NEK11 LRRC1 ZC4H2 SPIRE1 SASS6 AURKAIP1 BCAS3 PSENEN PTGS2 IRF2BPL UBE2O CPXM1 GJB6 CASKIN2 PRR19 SOX7 GID4 KCTD9 CDK11B ATXN1 NDC80 COL8A1 PUS7L PSMB1 DYNC1LI2 MRPS31 MDH1B SNCA COQ2 MANBA GPR75-ASB3 ACY3 AUNIP KPNB1 ZNF891 LRRC37B VANGL1 CRIP2 ACOT7 PCDHGC3 CISD2 ZNF76 NRXN2 CIMAP3 PLAC8 ZNF641 POU4F2 JPH1 ACVR2A EID2 SARS2 ZNF318 SCLT1 WDR3 PRTFDC1 ZNF565 SPMIP8 MAPK11 TPT1 LRRC61 LRTOMT GPR157 MAGI3 TTC8 LRRK2 SMAP1 NLK ZNF830 POLR1C BECN1 ZBED2 ZFYVE27 CDHR1 ZNF426 NOL11 CARD10 ZNF573 C12orf42 ARHGAP40 WDFY3 ZBTB1 ILRUN CC2D2B ZNF585A TSPAN4 SNRPF NDUFB1 HADHB SHCBP1L PAPOLA SRGN COG1 DFFA MTRF1 PNPLA6 RBM15 CD24 KCNJ2 GEMIN7 ZNF561 SMIM19 LARGE1 SLC16A2 ATAD2B RIC8A ANGPT1 SHISA9 DDX60L TCTN1 ZNF681 MICOS10-NBL1 AFF1 SEC23B POLR2I PRKCH LOX CTBP2 KICS2 SIRPA ZNF93 HMBOX1 ZNF441 ATP5PB TTC14 RNLS RAB5B TAFA2 PCDHGA6 ACP7 UTP18 DNAJC19 RECQL5 ZNF345 CDH11 BLID NKAPD1 ADGRF3 CPD LIN7C TP53INP1 PLA2G15 SAMD4B MIA2 TNFAIP1 RRAGA ILF3 ASAP3 SLITRK5 SPINT1 SCYL2 HIRA TGIF1 RGN NPLOC4 ARL16 RRP1B VPS13B DIPK2A GPS1 ARFIP1 ERG28 TBC1D4 GRAMD1C ZNF620 HAS3 CFDP1 TMEM167A DDX23 VMA12 FRA10AC1 GNA14 RPL5 ZNF559-ZNF177 DDX42 COPS4 SLC4A9 IFT122 H3-3B OGFOD3 PCDHGA7 USP49 VCPIP1 GAS2L3 SNX17 CELSR2 TUBG1 NDUFA11 ZNF302 CHST6 EIF4G2 NDUFAF2 RNH1 MAPKAPK5 NKX1-2 ATG14 ZBTB20 CMTM4 MCRIP1 IST1 L2HGDH PEX12 NOG KMT2B GSTO2 GJD4 RNF152 DIP2A CENPQ PSMC4 HOXA9 TERF2 LDHA MED25 KCTD1 RPS19BP1 IRS1 PDF HOXC6 STBD1 ACTR1A USP36 POLR2H LMO7 KLRG2 ZFP30 NIPSNAP3A ZNF615 RUVBL2 IDH1 FKRP TPRG1L MBLAC2 ZNF850 SLC39A9 OVOL2 PLEKHH3 XRN2 PLEKHH1 ZNF790 ZNF780B RBFA PAN2 TEAD3 ZNF740 FAT4 SCARA3 GRIA3 PDLIM2 PCDHGB4 TCF3 SLC35B1 ALOX15B C19orf18 POSTN SAMD4A ZC3H13 HEATR3 ALKBH5 MED9 HLA-C EPHB3 SLC37A4 EFHC1 ATF5 STX17 CDC42BPB SELENOO ZNF283 PCDHA11 BMP4 MPST FBXO44 ARFGEF1 YLPM1 ESR2 IFT74 RUNDC1 ENPP6 DNAJA4 MCMDC2 CAPZB HHIP CFAP97 ELAVL2 EXOSC8 RBIS ZNF841 ZNF728 DIXDC1 KLHL8 KAT2A NTN4 CEP170B SET HBEGF PLS1 TRIQK RNF208 HASPIN E2F3 DTNA GXYLT1 SRRD C22orf23 CARD16 KCTD2 ZNF594 GSC2 SNAI2 KCNE4 RNPC3 FLRT2 BATF2 SMAD7 SLC35G1 UBE2D3 DNTTIP1 SPAST EXOSC6 CYP39A1 LLPH IKBKB ELOC RTP4 NUP93 LSS ACSS1 HS3ST2 TNK2 KHDC1 TTC3 PLEC CEBPG WDR73 AMPD3 BTBD3 HPS4 S100A13 CWF19L1 KCNJ11 ARHGEF26 ARFIP2 SLC38A10 TVP23C-CDRT4 LRRIQ1 HDAC9 KLC4 DGKH RBM46 COPZ2 ZNF383 KRT5 GMFB KCND3 PCED1B RASAL2 ZNF528 HELQ TMEM184B RNPEP ZSCAN26 RBM42 AOX1 SENP2 CDC42EP5 CCDC43 PCNT NRXN3 PIM1 PRDM15 ZNF525 ZNF682 RAD51AP2 PPP3CA TRIM25 F5 PTRH2 ANKRD17 STARD13 SDK2 MRTFA ZFP69B TMEM63B WTIP DUSP6 DNAJC7 PAMR1 MYL12B COL4A2 DDHD1 CHMP1B INTS4 ATAD1 CIBAR1 CIPC TMED8 CHST15 IL1RAPL2 NDUFB8 TERF2IP NETO2 PHF19 FYTTD1 DEK PTDSS2 RUBCN PEX5L TGS1 DCAF5 MCCC1 FOXI2 PRORP HECTD2 ZNF791 EPB41L2 MRPL48 SH3RF2 POTEF RTN4RL2 DENND6B MAPK13 CITED4 ABHD1 AARSD1 TSKU ARID2 GTF3C2 STAT2 ASPHD2 MAD2L1 RPL9 CSRP1 PKP3 ZNF133 EGR3 CTNNBIP1 CORO1B ARID1A RANGAP1 STAT6 ANOS1 LIG4 NARS2 USP12 SHMT2 OXTR VEGFA CETN3 HPS5 RSPH9 ARL4D ZNF829 HNMT ABCG2 PCSK7 KLK13 TOP3A QTRT1 ECSIT GARIN6 ZBTB16 NBL1 GNA13 COPS5 SVEP1 TUBA4B HNRNPUL1 PGM2L1 IFNLR1 DDX5 SNRPD2 CALM3 GRB7 STK4 RMDN2 DNAAF2 PMEPA1 TMEM91 PITPNB SUPT5H ZNF695 KIAA2013 ZNF652 PPM1J RWDD4 POLR1D ZNF180 RWDD3 RASSF7 MTUS2 TSHZ1 SMARCD1 AGL LIN52 TRIOBP TWNK SERPING1 PKM TMED5 ARL3 ROBO3 ENTPD5 TMTC3 ZPBP2 PLK2 SOCS4 SUPT7L CDKL1 YTHDF3 PGS1 ACSF2 RTKN RBP1 ARHGDIA MINPP1 CHSY3 ZNF607 PAK3 ZNF337 SAFB MDGA1 ZKSCAN4 PSMF1 NUDT10 SNW1 TGFB3 LRATD1 CFL2 PRSS12 PCDH9 ZNF451 MECOM SIDT2 ABT1 SAP18 MXRA7 ZNF546 TIMM8B COA3 PCDHA5 BYSL NCLN PHRF1 FAM13A DYNLT2B ZNF717 PCDHB14 SLX9 SULF1 MAF CYB561D2 PRPF40A SPHK1 SOCS2 EIF2B2 TBC1D22A MAN2C1 TRIM33 MICA HOXC8 C6orf120 ZNF555 FAIM MIEF2 CNP SGIP1 DLL1 UEVLD GOLIM4 ZNF285 RCAN1 ZNF440 SNX5 PCDHA13 RCAN3 DYNLT2 QNG1 VSNL1 DDX24 PRICKLE3 KMO SLC30A6 GPRIN3 F2 TCF4 HLA-A AADAT NUFIP1 RASSF5 ZNF266 TENT4B RNF141 SASH1 UNC5D UBR4 PRKCZ CES2 RPRD1B UBIAD1 PDE8A FBXL8 ZBED5 PPP1R14A VEZT SEL1L FRAS1 MCCC2 POMP HEXIM1 VWA3B EPC1 TBC1D2 POP4 SF3B3 ATRAID DKK3 PBRM1 EPHX4 NAT9 UBA6 PTBP2 DUOX1 INPP5F MRPL50 RRM2B METTL2A PGAM1 ADAMTS1 TXNL4B DDX54 USP43 ZNF214 COMMD2 DNAJB11 ZNF267 IDH3A HOOK3 THBS1 SLC35E4 KCTD10 WRNIP1 EPSTI1 FLAD1 NCBP2 OSBPL3 ZNF568 PUSL1 TMEM217 UCHL3 B3GALNT1 ZNF260 ZNF823 TSTD2 GALNT4 SLC6A2 TRIM34 RBM24 KLF13 NOSIP RCOR1 KIAA0586 EEF1B2 ECM2 INAFM1 C19orf12 FBXW7 TNFRSF10A CDK2 ALYREF NEFL IMP3 PLD5 ZNF570 SDF4 GTF2A1 PEX10 SPATA18 CCND1 R3HCC1 IKZF5 SLC1A5 RPS6KB1 ZNF639 ZNF613 TRMT5 NUP50 PABPC4L ZNF614 RNFT1 PLEKHG6 CCDC122 PSMD2 SRGAP1 KTN1 MINDY1 RHOG TMEM214 EDN1 DLEC1 PSME3 MKKS TUBB2A CHADL SPAG1 EHHADH MCM8 IFI27L2 RPUSD4 TINAGL1 MTA1 SLC35E2B CRNKL1 SLC12A4 BMPR1B GHR ACTR5 ANKRD40 BFSP1 SPCS2 ZNF527 ANKRD18B CDK6 C6orf62 FANCM R3HDM1 ABHD18 MGAT2 ATP5MC1 RASA1 DNAJC27 UBE2G2 WDR89 PCDHGB7 FOXC1 BCAT1 HCAR1 ZNF432 IFIT2 USP35 FUZ MAP2K7 CNOT8 DRAM2 ADM FOXO1 COL4A5 TNFRSF11A RANBP3L HMGN1 CASP3 PIBF1 EIF2B5 PROCA1 MNMIP1 ARL1 RIC8B TUBGCP6 SERP1 MRPL10 TIGD2 TBC1D2B FBXO45 ATG2B FEM1A IGSF3 DOCK6 NCAPD3 PGAP2 PCDHB3 TRAM1L1 ARHGEF12 FKBP11 LANCL1 TRAPPC8 CYP7B1 CHFR CCDC59 THAP12 FXYD5 ACOT2 DCLRE1B RIPOR1 UBE2Q2 RHEBL1 BBS9 IDE NFIX ZNF610 ACTA2 GJB3 LMLN PTPN11 ORMDL3 KRT81 HEATR6 PLSCR2 GUCY1A1 PI4KA CDK12 ZNF181 ZNF526 PCDHA12 PSMA5 PXT1 RBBP7 TPD52 PANK1 E2F5 CCDC8 CNN3 IGHMBP2 ZNF25 CTDSPL FOXP1 ZNF226 ZNF485 TMEM147 SAMM50 TSLIG3C ECE1 PRMT6 CEP44 VAX1 PEAK1 ALG8 SMC2 FAM161B SETD3 CD164L2 MIMS1 SPAG16 CCDC57 SREK1IP1 MAFB PIGX LPAR1 PUS3 AP5M1 FGF5 HPSE FGF9 EIF5 CCDC137 CHKB PAAF1 PPP1R37 PPP2R2A HOXC9 SYNPO2 SLC30A7 AHSA1 SNX33 BCCIP TMX3 TACO1 APAF1 SETBP1 POLH FOS ZNF484 PCDHA2 RSRP1 XAB2 SNAPC2 TMCO4 ZNF737 USB1 CFAP299 ACAA2 TAPBPL NOX4 POLL C10orf95 NTF4 VPS29 TEFM SAMD13 ZNF230 ANKS1A PET117 ZNF571 CRACR2B TAF4B U2SURP CHST4 POLDIP3 PEX26 BUD13 ZNF354C ZNF701
Column: BMB-53-266_Supple2.xls-HMEC_H3K4me3_upreg_2_fold-Gene_Name

Paper: PMC7262508 (part 1 of 2)
